Paper: PMC6522557
Gene lists read by software from the paper's tables and supplementary files (Rummagene). Names were converted to human gene symbols, whatever the organism studied; row order is not kept.

Column: 41467_2019_9940_MOESM6_ESM.xlsx-Supplementary_Table_3-Gene_involved
Caption: aggregated fusion events that had a common gene partner at the 5′ or the **3**  Supplementary Data 3
Genes (870): ABCA4, ABHD12, ABL1, ABLIM2, ACACA, ACAD10, ACAP2, ACOT7, ACTN4, ACTR10, ADAM18, ADAM9, ADAMTS2, ADAMTS20, ADCY7, ADK, ADNP2, AFAP1, AFDN, AFF1, AFF3, AGBL1, AGBL4, AHCTF1, AKAP13, AKAP6, AKT3, ALG14, ALK, ANAPC10, ANKHD1, ANKRD11, ANKS1B, ANO1, ANP32E, ANXA2, ANXA4, AOPEP, AP2B1, AP3D1, AP3S1, APC, APIP, APOLD1, ARB2A, ARFGEF2, ARHGAP10, ARHGAP15, ARHGAP23, ARHGAP26, ARHGAP5, ARHGEF10L, ARHGEF3, ARID1A, ARID2, ARID4A, ARID4B, ASAP1, ASAP2, ASB7, ASCC1, ASRGL1, ATAD2, ATE1, ATG7, ATP2A2, ATP2B4, ATRN, ATXN10, ATXN2, AVIL, AXIN1, B2M, B4GALT1, BABAM2, BAZ2A, BCAR3, BCAS3, BCL2, BCL2L1, BCL2L13, BCL6, BCL7A, BCR, BICD1, BIRC6, BLTP3B, BMS1, BOP1, BRD4, BRWD1, BRWD3, CA3, CABIN1, CAMK2G, CAMTA1, CAPZA2, CARM1, CARS1, CBFA2T3, CBFB, CBLC, CCDC146, CCDC57, CCDC6, CCDC88A, CCDC91, CD44, CDC16, CDC27, CDC6, CDH13, CDK12, CDK13, CDK5RAP2, CDKAL1, CDKN2A, CECR2, CELF1, CENPP, CEP112, CEP128, CEP250, CEP85, CFAP276, CGN, CHCHD3, CHD2, CHD6, CHD7, CHKA, CHLSN, CHMP1A, CHST11, CHSY3, CIAO2A, CIITA, CLEC16A, CLIC4, CLIC5, CLIP2, CLTC, CMAS, CMTM4, CNOT1, CNTLN, CNTN5, CNTNAP2, COL14A1, COL24A1, COL4A1, COL4A2, COL8A1, COL9A2, COLEC10, CORO7, COXFA4, CPSF6, CREBBP, CRTC1, CSNK1D, CSNK1G2, CSTPP1, CTBP1, CTCF, CTDSP2, CTNNA1, CTNND1, CTTN, CUL5, CUX1, CYB5B, CYP46A1, CYRIB, DACH1, DAG1, DAPK2, DAZL, DCAF7, DCAKD, DCBLD2, DDX1, DDX10, DDX27, DEPDC1B, DEPTOR, DHX40, DHX9, DIP2A, DIP2B, DIP2C, DLG1, DLG2, DLGAP1, DLGAP4, DMD, DMRTA1, DMXL1, DNAJC11, DNAJC13, DNM2, DNMT1, DOCK1, DOCK3, DOCK4, DOCK5, DPY19L3, DPYD, DRG2, DTNB, DYNC2H1, E2F3, ECPAS, EEF1AKMT3, EEF2, EFTUD2, EGFR, EHBP1, EHMT1, EIF3H, EIF3L, EIF4G3, EIF5A, EMID1, EML4, EP300, EPB41, EPHA6, EPN2, EPRS1, EPS15, ERBB2, ERBB4, ERC1, ERG, ERP44, EWSR1, EXOC4, EXOSC10, EXT1, EYA2, EYS, FAF1, FAM117A, FAM117B, FAM168A, FAM174B, FBXL20, FBXO11, FBXO34, FBXW11, FBXW7, FCHSD2, FER1L6, FGFR2, FGFR3, FHIT, FHOD3, FLI1, FLNB, FLOT2, FMN1, FMNL2, FN1, FNDC3B, FOXJ3, FOXK2, FOXP1, FOXR1, FRMD6, FRMD8, FRS2, FRYL, FTH1, FUS, FUT8, GAB2, GABPB1, GALNT7, GALNTL6, GAPVD1, GATAD2A, GATC, GBF1, GDPD5, GGA3, GIGYF2, GINS3, GKAP1, GLG1, GLIS3, GLOD4, GMCL1, GMDS, GMEB1, GMEB2, GNB1, GNB1L, GNG10, GOLM2, GOLPH3, GON4L, GPC6, GPHN, GRAMD4, GRB7, GREB1L, GSDMB, GSDMC, GSK3B, GTF2I, GTF2IRD1, HACD3, HEATR4, HECTD1, HECW1, HELLS, HERC1, HIF1A, HIF3A, HIRA, HIVEP3, HK1, HM13, HMGA2, HNRNPH1, HNRNPUL1, HSCB, HSD17B4, HSDL2, IFT81, IGF1R, IGF2R, IKZF2, IKZF3, ILF3, IMMP2L, INPP4B, INPP5A, INTS1, IPO7, IQCH, IQGAP1, ITCH, ITGA2, ITGB3BP, ITGB4, ITPR2, ITSN1, JARID2, JUP, KATNIP, KBTBD11, KCNJ6, KCTD1, KDM2A, KDM4B, KDM4C, KDM5A, KDM6A, KIAA0232, KIAA0825, KIAA1671, KIAA1958, KIF13A, KIF1B, KIF6, KIRREL1, KLC1, KLF7, KMT5B, KPNA7, KRIT1, LAMA3, LAMA5, LAMB1, LAMB4, LARGE1, LASP1, LDLR, LDLRAD3, LGR4, LHFPL3, LIMCH1, LIMK2, LIN54, LINGO2, LIX1L, LMAN2, LMF1, LMO7, LPP, LRMDA, LRP6, LRRC37A3, LSAMP, LSM14A, MACF1, MACROD2, MAD1L1, MAML2, MAP3K1, MAP3K13, MAP4, MAP7, MAPK1, MARK3, MBNL1, MBTD1, MECOM, MED1, MED13, MED13L, MED15, MEF2D, MEIS2, MELK, MET, MICAL2, MICAL3, MID1, MINDY3, MIPOL1, MLLT10, MLLT3, MLLT6, MMRN1, MNAT1, MOCOS, MRTFA, MSH2, MSI2, MSL2, MSRB3, MT2A, MTA2, MTA3, MTAP, MTHFD1L, MTMR3, MTOR, MTSS1, MTUS1, MYC, MYCN, MYH7, MYH9, MYO18A, MYO6, MYO9A, MYO9B, MYOM1, NAA25, NAALADL2, NADSYN1, NAP1L1, NARS2, NBAS, NCOA2, NCOA3, NCOA6, NCOA7, NCOR2, NDRG3, NDUFS4, NEBL, NEGR1, NEMF, NF1, NFAT5, NFIB, NIBAN2, NIPBL, NKD1, NMT1, NMT2, NOL9, NPHP4, NPLOC4, NPM1, NR0B1, NRCAM, NSD1, NSD2, NSD3, NSF, NSMCE2, NUMA1, NUMB, NUP160, NUP210L, NUP214, NUP85, NUP98, NXN, OLA1, OPRD1, OS9, OSBPL1A, OXR1, P4HB, PACRG, PACS1, PACS2, PACSIN2, PAFAH1B2, PAK4, PALM, PALS1, PAPLN, PAPOLA, PAPSS2, PARD3, PARG, PARVA, PAWR, PBX1, PCGF2, PCNX1, PDCD6, PDE4D, PDE8A, PDXDC1, PEX1, PFKFB1, PGAP3, PHACTR3, PHACTR4, PHAF1, PHF12, PHF14, PHF8, PHTF2, PI4KA, PICALM, PIK3C3, PIP4K2B, PKN3, PKP1, PLA2G1B, PLCB1, PLCD3, PLEC, PLIN3, PLXDC1, PLXND1, PMFBP1, PML, POU2F3, PPARGC1A, PPFIA1, PPFIBP1, PPHLN1, PPIE, PPL, PPP1R12A, PPP1R12B, PPP1R16A, PPP1R1B, PPP2R1A, PPP6R3, PPT1, PRICKLE2, PRKCA, PRKCE, PRKCH, PRKCI, PRKG1, PRKN, PRKRIP1, PRPF6, PRR16, PRRC2B, PRSS23, PSD3, PSMB2, PSMD1, PSME4, PSPC1, PTBP2, PTEN, PTGES3, PTK2, PTPN1, PTPN12, PTPN14, PTPN23, PTPRD, PTPRF, PTPRM, PUM1, PUS7, PXN, QKI, R3HDM2, RAB10, RAB11FIP4, RAB31, RAB6A, RABGAP1L, RAD9A, RAF1, RALA, RALGAPA2, RALGAPB, RALGPS1, RALYL, RAPGEF4, RARA, RASA2, RASSF3, RB1, RBFOX1, RBL1, RBM14, RBM6, RBMS1, RCC1, RCOR1, RERE, RFTN1, RFX3, RGL1, RGS5, RHOA, RIMS2, RIMS3, RLF, RNF115, RNF121, RNF213, RNF24, ROS1, RPRD2, RPS6KB1, RPTOR, RRBP1, RSF1, RSRC1, RTN4, RUNX1, RXYLT1, RYR2, SAE1, SAMD12, SAP130, SASH1, SBF2, SBNO1, SBNO2, SCAF4, SCAPER, SCARB1, SCD5, SCEL, SENP6, SET, SF1, SH3D19, SHANK2, SHISA5, SIK2, SIL1, SIPA1L3, SKAP1, SLC12A2, SLC13A2, SLC1A2, SLC27A6, SLC35A1, SLC38A10, SLC38A12, SLC39A11, SLC43A2, SLC44A1, SLC44A2, SLC5A12, SLC9D1, SLCO3A1, SLMAP, SMAP2, SMARCA4, SMARCC1, SMARCC2, SMCHD1, SMG6, SMTNL1, SMURF2, SMYD3, SND1, SNRPB2, SNRPD3, SNTG1, SNX5, SNX8, SOX5, SPAG9, SPECC1, SPECC1L, SPG7, SPON2, SPRED2, SREBF1, SREBF2, SRGAP1, SRPK2, SRSF1, SS18L1, SSH2, ST3GAL1, ST7, STAG1, STARD3, STIM1, STK24, STK3, SUFU, SUMF1, SUPT3H, SWAP70, SYNRG, SYT14, TACC1, TAF15, TAF2, TAF5L, TANC1, TANC2, TAOK1, TATDN1, TBC1D22A, TBC1D23, TBC1D8, TBCD, TBK1, TBL1X, TBL1XR1, TCAF1, TCAP, TCF12, TCF7L2, TCP11L1, TDRD12, TEAD1, TECPR2, TEDC1, TEF, TEK, TEP1, TERT, TEX2, TFDP2, TFG, TG, THADA, THRAP3, THSD4, TIAM1, TKT, TMCC1, TMEM117, TMEM123, TMEM135, TMEM38B, TMEM50B, TMEM68, TMX2, TNFAIP8, TNPO2, TNRC18, TNS3, TOM1L2, TOP6BL, TP53, TP73, TPX2, TRAF2, TRAF3, TRAPPC9, TRERF1, TRIM44, TRIO, TRIT1, TRMT11, TRPC4AP, TSHZ2, TSPAN15, TSPAN3, TTC28, TTC39C, TTC6, TTLL7, TUFT1, TULP3, TULP4, TXLNG, TXNDC12, TXNRD1, TYW1, UBAP1, UBAP2, UBC, UBE2D2, UBE2E1, UBE2O, UBE4B, UBQLN1, UBR5, UCHL1, UGCG, UHRF1, UHRF2, UIMC1, ULK4, UNK, UPF3A, UQCR10, USP32, USP34, USP43, USP47, UTRN, UVRAG, VAC14, VAT1L, VAV2, VCL, VDR, VGLL4, VMP1, VPS13D, VPS53, VTI1A, WDFY2, WDFY3, WDR1, WDR33, WDR70, WDR82, WDTC1, WIPF2, WNK1, WNK2, WNT5B, WRAP53, WWOX, WWP2, XPC, XPR1, XRCC6, YAP1, ZBTB20, ZC3H15, ZC3H7A, ZC3H7B, ZFAND3, ZFHX3, ZHX1, ZMIZ1, ZMYND8, ZNF148, ZNF227, ZNF331, ZNF346, ZNF571, ZNF595, ZNF609, ZNRF3, ZPLD1, ZZEF1
